Gene lists read by software from the paper's tables and supplementary files (Rummagene). Names were converted to human gene symbols, whatever the organism studied; row order is not kept.

Genes (336): MARK3 NONO LAS1L SRPK2 MRPS17 RPL3 RPL36AL THOC6 RPL37 EXOSC6 RBM14 TBL3 NIP7 RPL10A EXOSC7 KPNB1 MKI67 RPL7 ATXN2 DDX10 DDX24 EIF6 FBL PES1 RRP12 PPAN-P2RY11 RPL4 THOC3 TMPO DHX57 NSA2 RPLP0 DNAJC9 CEBPZ RRP1B XRCC5 PELP1 DDX50 RPL17 RBM34 LMNB2 DDX1 LYAR PPP1CA EPRS1 RPS26 RANGAP1 ILF2 RPL26 RALY RPS21 NOP14 SMPD4 RPL35 TEX10 GAR1 BOP1 PABPC4 KPNA1 HNRNPC PRRC2C RPF2 RPS8 GNL3 MRPS28 RPS18 DYNLRB1 MRPS27 DDX20 PWP2 IDE RRP7A RPS10 KPRP NXF1 SERBP1 RPL5 SMN1 DKC1 SDAD1 ADAR MRPS6 HNRNPA2B1 NUP205 KPNA6 FTSJ3 H2AC18 NCBP2 EXOSC9 LMNA AKAP8 RPS27A LMNB1 EXOSC5 SRP72 RPS14 TARS1 SRP68 TRIM28 WDR12 RPS5 HNRNPUL1 TSLIG3B TSLIG3A THOC2 RPL32 KLHL8 MAP7D1 CHLSN MRPS22 LARP4 RPSA SMARCA4 EBNA1BP2 SMC4 POP1 RPS29 GPATCH4 HSPB1 RFC4 MRPS9 NOP2 RPL8 RPS3A FAU PIP RPL23A NOP10 EXOSC2 LENG8 GLE1 RPS16 NOP58 DCD WDR3 G3BP1 SPATS2 RPLP2 RPL13 IGF2BP3 WDR36 DDX56 H1-4 SRPK1 RPS12 NOL9 ERC1 RPL26L1 MRPS7 H1-10 TENT4B NUP210 MRPS26 HNRNPL ZFC3H1 PYCR2 CSNK1A1 RPS19 MRPS18B DDX54 RPL36A RPL13A MYBBP1A SRP9 KPNA4 MRPS11 SENP3 STAU1 SRP14 PDCD11 GNL2 NPM1 NHP2 RPS11 DIMT1 NIFK ABCF1 GTPBP4 TCOF1 WDR74 HNRNPDL NOLC1 HNRNPA1 MRTO4 SPECC1 RPS15A RPS28 RPS9 EMD ATXN2L NAT10 MRPL23 ZCCHC3 ILF3 EXOSC4 DDX21 NOP53 UTP18 RRS1 EXOSC1 PCID2 RPL19 LARP1 RPS3 XRN2 DDX47 ELAVL1 DDX27 RPS20 SRRT DDX6 RPL6 SLC25A10 THOC5 RDX TP53 MRPS21 RPL15 PHAX CENPV YTHDC2 NUP155 C1orf35 ZNF326 H2BC18 PTCD3 RPLP1 HNRNPR RPL23 RPS23 RIOX1 MPHOSPH6 HP1BP3 KRR1 DDX18 RPL34 ALYREF NOC3L RAE1 KPNA3 NCBP1 CYFIP1 DHX9 RPL18 BAG2 RARS1 RPL29 PWP1 RPL27A HNRNPA3 MRPS31 RPL7A TPR RPS17 STRAP NUCLEOLIN PAK1IP1 HNRNPUL2 PRDX1 COIL RPS27 H1-2 RPL22 CCDC86 CALML5 RPS6 RTCB RPL28 RPS2 BRIX1 SPATS2L RSL1D1 DNM2 NOP16 RPL21 RPL35A NUP93 RPL30 THOC7 MRPS35 RPL37A CCDC59 HNRNPA0 RPL12 RBM28 RSL24D1 NOC2L RPL14 HNRNPU RPS4X RPL24 LACTB WDR18 EXOSC3 RTRAF RPS7 NOL6 DAP3 RPL9 RRP15 NOP56 SRP19 MRPS25 EXOSC10 PABPC1 CKAP4 RPL18A NVL MTREX RPL11 KRT2 YBX1 NGDN NUP98 RPL39 RPL10 RPS15 KRI1 RPS25 SURF6 RPL36 RPS13 MOV10 DHX30 RPL31 NUFIP2 THOC1 RPS24 RPL27 CCDC137 PHF8 SMC2 KNOP1 EXOSC8 KPNA2 CKMT1A
Column: mmc2.xlsx-Sheet1-Protein
Caption: ARS2, CBP80, and CBP20 but failed to detect ZC3H18, ZCCHC8, and RBM7 (Figure 4C; **Table S4**)  Table S4. Proteomic Analysis of PHAX Partners, Related to Figure 4Table S4 is an Excel file describing the proteins co-precipitating with PHAX-3xFLAG and showing the enrichment value (Log2 (Bait/control)) as well the probability that a protein is specific to the PHAX IP

Paper: PMC5368414
